Paper: PMC8317253
Gene lists read by software from the paper's tables and supplementary files (Rummagene). Names were converted to human gene symbols, whatever the organism studied; row order is not kept.

Column: sj-xlsx-1-tam-10.1177_17588359211029125.xlsx-FMI_Archer-Hugo_Symbol; sj-xlsx-1-tam-10.1177_17588359211029125.xlsx-FMI_Archer-Hugo_Symbol_2
Caption: sj-xlsx-1-tam-10.1177_17588359211029125 – Supplemental material for Molecular profiling of soft-tissue sarcomas with FoundationOne® Heme identifies potential targets for sarcoma therapy: a single-centre experience  Click here for additional data file
Genes (336): ABL1, ADGRA2, AKT1, AKT2, ALK, ALOX12B, APC, APH1A, AR, ARAF, ARID1A, ARID2, ASMTL, ASXL1, ATM, ATR, ATRX, AURKB, AXIN1, AXL, BACH1, BARD1, BCL10, BCL11B, BCL6, BCOR, BCORL1, BIRC3, BLM, BRAF, BRCA1, BRCA2, BRD4, BRIP1, BRSK1, BTG1, BTK, BTLA, CAD, CALR, CASP8, CBFB, CBL, CCNE1, CCT6B, CD22, CD274, CD36, CD58, CD79A, CD79B, CDC50A, CDH1, CDK12, CDK4, CDK6, CDKN2A, CDKN2B, CEBPA, CHD2, CHEK2, CHUK, CIC, CIITA, CILK1, CKS1B, CPS1, CRBN, CREBBP, CRKL, CRLF2, CSF1R, CSF3R, CTCF, CTNNA1, CUL4A, CUL4B, CUX1, CYP17A1, DAXX, DDR2, DDX3X, DIS3, DKC1, DNM2, DNMT3A, DOT1L, DTX1, DUSP2, DUSP9, ECT2L, EED, EGFR, ELP2, EMSY, EP300, EPHA3, EPHA7, EPHB1, ERBB3, ERBB4, ESR1, ETS1, ETV6, EXOSC6, EZH2, FAF1, FANCA, FANCC, FANCD2, FANCE, FANCF, FANCG, FANCI, FANCM, FAT3, FBXO11, FBXO31, FBXW7, FGF10, FGF14, FGF6, FGFR1, FGFR3, FGFR4, FLCN, FLT1, FLT3, FLT4, FLYWCH1, FOXP1, FRS2, GATA2, GID4, GNA12, GNA13, GNAQ, GNAS, GRIN2A, GSK3B, GTSE1, H1-3, H1-4, H2AC17, H2BC11, H2BC17, HDAC4, HDAC7, HGF, HSP90AA1, IDH1, IDH2, IGF1, IGF1R, IGF2, IKBKE, IKZF1, IKZF2, IL7R, INPP4B, INPP5D, IRF4, IRS2, JAK1, JAK2, JAK3, JARID2, JUN, KAT6A, KDM2B, KDM4C, KDM5A, KDM5C, KDM6A, KDR, KEAP1, KIT, KMT2A, KMT2C, KRAS, LEF1, LMO1, LRP1B, LRRK2, MAP2K1, MAP2K2, MAP2K4, MAP3K1, MAP3K6, MAP3K7, MAPK1, MCL1, MDM2, MDM4, MED12, MEF2B, MEF2C, MEN1, MET, MIB1, MKI67, MLH1, MPL, MSH2, MSH3, MTOR, MYC, MYCN, MYO18A, NBN, NCOR1, NCOR2, NF1, NF2, NKX2-1, NOD1, NOTCH1, NOTCH3, NOTCH4, NRAS, NSD1, NSD2, NTRK1, NTRK2, NTRK3, NUP93, NUP98, P2RY8, PAG1, PALB2, PARP1, PARP2, PARP3, PARP4, PASK, PAX5, PCLO, PDCD11, PDCD1LG2, PDGFRA, PDGFRB, PDK1, PIK3C2G, PIK3CA, PIK3CG, PIK3R1, PIK3R2, PIM1, PLCG2, PMS2, PNRC1, POT1, PPP2R1A, PRKAR1A, PRKDC, PTCH1, PTEN, PTPN11, PTPN6, PTPRO, RAD21, RAD50, RAD51, RAD51C, RAD51D, RAD54L, RARA, RB1, REL, RELN, RET, RICTOR, RNF43, ROS1, RPA1, RPL35A, RPTOR, RUNX1, RUNX1T1, S1PR2, SBDS, SDHA, SETBP1, SETD2, SF3B1, SGK1, SH2B3, SMARCA1, SMARCA4, SMARCB1, SMARCD1, SMC3, SMO, SOCS1, SOCS2, SPEN, SPOP, SRC, SRSF2, STAG2, STAT4, STAT6, STK11, SUZ12, SYK, TAF1, TBL1XR1, TCF3, TENT5C, TET2, TGFBR2, TLL2, TNFAIP3, TNFRSF11A, TNFRSF14, TNFRSF17, TOP1, TP53, TP63, TRAF3, TRAF5, TRRAP, TSC1, TSC2, TSHR, TUSC3, TYK2, WDR90, WT1, XBP1, XPO1, XRCC3, YY1AP1, ZNF217, ZNF703, ZRSR2
